Source: Rummagene, which extracts columns of genes from supplementary tables. Genes are given as human symbols even where the study used another organism, and not in the table's order.

Genes (28): TET2, FLT3, SRSF2, CEBPA, IDH2, U2AF1, ETV6, NF1, DNMT3A, PTPN11, NRAS, WT1, KRAS, PHF6, TP53, GATA2, ZRSR2, RUNX1, ASXL1, NPM1, IDH1, RAD21, STAG2, KIT, EZH2, SMC1A, BCOR, CBL
Column: 277_2021_Article_4513.nxml--Unnamed_0

Paper: PMC8285357
